Paper: PMC5738801
Gene lists read by software from the paper's tables and supplementary files (Rummagene). Names were converted to human gene symbols, whatever the organism studied; row order is not kept.

Column: 12943_2017_748_MOESM1_ESM.docx-0-PKM2
Caption: PCR amplifications for the quantification of PKM2, HIF-**1**  The primer sequences used in this study (DOCX 16 kb)
Genes (6): CCND1 ENO1 GAPDH LDHA PDK1 VEGFA
